Paper: PMC10509719
Source: Rummagene, which extracts columns of genes from supplementary tables. Genes are given as human symbols even where the study used another organism, and not in the table's order.

Column: mmc2.xlsx-Table_S3-Unnamed_1
Caption: as DAPs were identified at D0 (169 low- and 179 high-abundance proteins) (Figure 2A; **Table S3**)  Data S1. Tables S3–S6
Genes (343): ABHD14B, ACAA2, ACIN1, ACLY, ACSL1, ADISSP, AGPS, AHNAK, AIF1, AK2, ALDH9A1, ALOX5, ALOX5AP, ANP32A, ANXA2, ANXA3, ANXA5, ANXA6, ANXA7, AP1M1, AP2A1, AP2M1, APOBR, APP, APRT, ARF4, ARG1, ARHGAP4, ARHGDIA, ARPC5L, ATP2A2, ATP2A3, ATP5F1B, ATP5F1D, ATP5IF1, ATP5ME, ATP5MG, ATP5PD, ATP5PF, AZU1, BASP1, BCLAF1, BPI, BST1, CACYBP, CALR, CAMP, CANX, CAST, CBX3, CBX5, CD177, CD36, CD44, CD63, CD74, CD84, CD99, CEACAM6, CEACAM8, CHI3L1, CKAP4, CLC, CLIC1, CNPY3, COTL1, COX4I1, COX5A, COX5B, COX6B1, COX6C, COX7A2, COX7C, COXFA4, CPNE3, CRIP1, CSK, CSRP1, CTSG, CTSS, CTSZ, CTTN, CYB5R3, CYBA, CYBB, CYFIP1, DCPS, DCXR, DDT, DDX3X, DECR1, DEFA1, DHRS7, DLAT, DNAJB11, DNAJC7, DNM2, DOCK2, DYNLL2, ECH1, ECHS1, EIF3I, EIF3L, EIF4G1, ELANE, ERC2, ERH, ESD, EVL, F5, FASN, FCGR3A, FKBP5, FLII, FLOT1, FLOT2, FN1, GALNT2, GCA, GIMAP1, GLUD1, GMFG, GNB1, GOT2, GPI, GPX1, GSTK1, GZMA, GZMB, H1-0, H2BK1, H3-7, HCLS1, HDAC1, HEXB, HK3, HLA-A, HLA-DRA, HM13, HMOX2, HNRNPC, HNRNPF, HNRNPH3, HNRNPU, HNRNPUL2, HP, HPSE, HSD17B10, HSD17B12, HSP90B1, HSPA1B, HSPA5, HSPB1, HSPE1, HYOU1, IDH3A, IFI35, IKZF1, IL16, IMMT, INPP5D, ITGA2B, ITGAL, ITGAM, KRT1, KRT9, LAP3, LCN2, LCP1, LDHB, LGALS3BP, LMAN1, LMAN2, LMNA, LMNB1, LMNB2, LOC102724023, LRPPRC, LRRC59, LSP1, LTF, MAGOH, MAOB, MCM5, MDH2, MESD, MMP8, MMP9, MNDA, MPO, MX1, MX2, MYL6, NAMPT, NAPG, NBEAL2, NCF2, NCF4, NDUFAB1, NDUFS1, NDUFS8, NHERF1, NHLRC2, NIPSNAP1, NPM1, NUCKS1, NUCLEOLIN, OAS2, OAS3, OGDH, OLFM4, ORM1, OXCT1, P4HB, PABPC1, PADI4, PCBP1, PCNA, PDE5A, PDHA1, PDHB, PEBP1, PFKP, PGD, PGLYRP1, PHB1, PHLDB1, PLBD1, PPA2, PPIA, PPIB, PPIF, PPP1R18, PPP5C, PRDX1, PRDX2, PRDX3, PRG2, PRKG1, PRPF19, PRTN3, PSMC1, PSMD6, PSTPIP2, PTPRC, PTPRJ, PYGL, RAB27A, RAB32, RAB3D, RABGAP1L, RALB, RASGRP2, RBBP7, RETN, RNASE3, ROCK2, RPA3, RPLP2, RPS11, RPS12, RPS9, RPSA, RTN1, RTN4, RUFY2, S100A10, S100A12, S100A4, S100P, SAA1, SACM1L, SAMHD1, SDHA, SEC24D, SEC61B, SEPTIN1, SEPTIN6, SEPTIN9, SERPINA1, SERPINB1, SERPINB9, SET, SF3B2, SFXN1, SGSH, SH3BGRL3, SIRPA, SLC25A24, SMARCA5, SNCA, SNRPF, SNRPG, SNU13, SOD1, SPARC, SRP54, SRRM1, SRSF2, SRSF4, SSBP1, SSRP1, STAT1, STK10, STOM, STT3A, SUB1, SUCLA2, SUCLG2, SULT1A1, SUMO2, SURF4, SYK, TAP1, TBXAS1, TCIRG1, TES, THRAP3, TLR2, TM9SF2, TMBIM1, TMED9, TMX1, TPI1, TPM3, TPR, TRA2B, TUFM, TXNDC5, UBA6, UGP2, UQCRB, UQCRC2, VAPB, VAT1, VDAC1, VDAC2, VIM, WAS, WDR44, XPNPEP1, YWHAB, YWHAZ

Column: mmc2.xlsx-Table_S4-Unnamed_1
Caption: as DAPs were identified at D0 (169 low- and 179 high-abundance proteins) (Figure 2A; **Table S3**)  Data S1. Tables S3–S6
Genes (244): AARS1, ACAA2, ACLY, ACSL1, AGPS, AHNAK, AIF1, ALDH9A1, ALOX5, ALOX5AP, ANP32A, ANXA2, ANXA3, ANXA6, ANXA7, AP2A1, APOBR, APRT, ARF3, ARF4, ARF6, ARG1, ARHGAP4, ARPC5L, ATP2A3, ATP5F1B, ATP5F1D, ATP5IF1, ATP5ME, ATP5PD, ATP5PF, AZU1, BCLAF1, BPI, BST1, CALD1, CALR, CAMP, CANX, CBX3, CD14, CD177, CD44, CD63, CD74, CD84, CD99, CEACAM6, CEACAM8, CHI3L1, CLC, COL1A1, COPA, COX4I1, COX5A, COX5B, COX6B1, COX6C, COX7A2, COX7C, COXFA4, CPNE3, CRIP1, CSRP1, CTSG, CTSZ, CTTN, CYBB, CYFIP1, DECR1, DEFA1, DLAT, DNAJC7, DPP7, ECHS1, EIF3L, EIF4G1, ELANE, ERH, EVL, F5, FABP5, FAF2, FASN, FBL, FEN1, FKBP5, FLII, FLOT1, FLOT2, FN1, GALNT2, GCA, GIMAP1, GLUD1, GPI, GPX1, GSN, GSTK1, GZMA, H1-0, H2BK1, HCLS1, HDAC1, HEXB, HLA-DRA, HM13, HMOX2, HNRNPC, HNRNPUL2, HP, HPSE, HSD17B10, HSD17B11, HSD17B12, HSP90B1, HSPB1, HSPE1, IDH3A, IFI35, IKZF1, IMMT, ITGAL, LCN2, LDHA, LMNA, LMNB1, LMNB2, LOC102724023, LSP1, LTF, MAGOH, MAOB, MCM5, MDH2, MECP2, MESD, MMP8, MMP9, MNDA, MPO, MX1, NAAA, NAPG, NBEAL2, NCF2, NCF4, NDUFAB1, NDUFS1, NDUFS8, NEXN, NHERF1, NHLRC2, NID1, NIPSNAP1, NPM1, NUCKS1, NUCLEOLIN, OAS2, OAS3, OGDH, OLA1, OLFM4, ORM1, OXCT1, P4HB, PADI4, PCNA, PDE5A, PDHA1, PDHB, PGD, PGLYRP1, PHB1, PHLDB1, PLBD1, PPA2, PPIB, PRDX1, PRDX3, PRG2, PRPF19, PRTN3, PSMD6, PSME1, PSTPIP2, PTPRC, PTPRCAP, PYGL, RAB27A, RAB32, RAC1, RALB, RBBP7, RETN, RNASE3, ROCK2, RPA2, RPLP2, RPS9, RTN1, RTN4, RUFY2, S100A10, S100A12, S100P, SAMHD1, SAR1A, SART1, SDHA, SEC24D, SEPTIN1, SERPINA1, SERPINB1, SERPINB9, SET, SF3B2, SFXN1, SGSH, SIRPA, SLC4A1, SNCA, SNU13, SPTB, SRP54, SSBP1, SSRP1, STOM, SUCLA2, SUCLG2, SYK, TBXAS1, TES, TGFB1, TM9SF2, TMEM43, TRA2B, TXNDC5, UBA6, UQCRB, VAPB, VAT1, WDR44, YWHAH

Column: mmc2.xlsx-Table_S5-Unnamed_1
Caption: as DAPs were identified at D0 (169 low- and 179 high-abundance proteins) (Figure 2A; **Table S3**)  Data S1. Tables S3–S6
Genes (108): ADH5, ALDH2, ALYREF, ANXA2, ANXA6, ARFGAP3, ARHGAP25, ARHGEF1, ATP5IF1, ATP5ME, B2M, CALM3, CASP1, CD36, CD9, COL1A1, COXFA4, DBI, DDX39A, DDX39B, DDX3X, DDX5, DNAJC7, DYNC1I2, EIF3E, ENDOD1, ERC2, ETHE1, FABP5, FKBP5, FN1, GIMAP1, GPI, GPX1, GSTK1, GZMH, HCLS1, HMGCL, HNRNPA1, HNRNPA2B1, HNRNPA3, HNRNPAB, HNRNPM, HNRNPR, HNRNPUL1, HSD17B10, ITGA2B, ITGA6, ITGB3, LAMTOR3, LMNA, LMNB1, LMNB2, MDH2, NARS1, NBEAL2, NDUFAB1, NDUFS1, NHLRC2, OAS2, OGDH, OTUB1, OXCT1, OXSR1, PDE5A, PF4, PFKL, PHB1, PICALM, PPIF, PRDX3, PSMA4, PSMB10, PSMC1, PSMD3, PTPRCAP, RBBP7, RBM25, RCSD1, ROCK1, RPA1, SARNP, SEC24D, SERPINB1, SH3KBP1, SLC25A20, SNX3, SOD2, SPARC, SRRT, SRSF3, SRSF4, SRSF6, SSBP1, STAT1, STIM1, STK10, TFG, THBS1, TMEM43, TPM1, UBA6, VPS35, VPS4B, WARS1, WAS, WBP2, XPNPEP1

Column: mmc2.xlsx-Table_S6-Unnamed_1
Caption: as DAPs were identified at D0 (169 low- and 179 high-abundance proteins) (Figure 2A; **Table S3**)  Data S1. Tables S3–S6
Genes (33): ANXA2, ANXA6, ATP5IF1, ATP5ME, COXFA4, DNAJC7, FKBP5, FN1, GIMAP1, GPI, GPX1, GSTK1, HCLS1, HSD17B10, LMNA, LMNB1, LMNB2, MDH2, NBEAL2, NDUFAB1, NDUFS1, NHLRC2, OAS2, OGDH, OXCT1, PDE5A, PHB1, PRDX3, RBBP7, SEC24D, SERPINB1, SSBP1, UBA6

Column: mmc4.xlsx-Table_S13-Table_S13_Core_proteins_in_cluster_1_and_top_10_enriched_REACTOME_pathways_Related_to_Figure_5
Caption: levels similar to those of the HVs after discharge from the hospital (Figure 5A; **Table S13**)  Data S3. Tables S13–S17
Genes (141): ACLY, ACSL1, ACTL6A, ADISSP, AGPS, ALOX5, ALOX5AP, ANXA3, AP2A1, AP2M1, APMAP, APOB, ARG1, ARHGAP45, ARRB1, ATP2A3, ATP6V0D1, AZU1, BPI, BST1, CACYBP, CAMP, CAT, CCT7, CD177, CD63, CEACAM6, CEACAM8, CHI3L1, CNP, CNPY3, COPA, CPNE3, CSNK2A1, CSRP1, CTSG, CYBA, CYBB, CYFIP1, DEFA1, DNAJB11, DOCK2, DYSF, EIF3L, EIF4G1, ELANE, ERLIN2, ERP44, ESYT2, FCGR3A, FLOT1, FLOT2, GCA, H1-0, H2AC4, H3-7, HK1, HK3, HLA-B, HM13, HMGN2, HP, HPSE, HSPA1B, HSPA5, IFI16, IFI35, ITGAM, KIF2A, LAP3, LCN2, LMAN1, LMAN2, LRBA, LTF, MAGT1, MAOB, ME2, MICAL1, MMP8, MMP9, MNDA, MPO, MX1, MYLK, NAPG, NCF4, NUP210, OAS3, OLA1, OLFM4, ORM1, PADI4, PFKP, PGD, PGLYRP1, PHLDB1, PLBD1, PRKCD, PRTN3, PTPN6, PTPRJ, PXN, PYGB, PYGL, RAB3D, RETN, RNASE3, RPN2, RPS11, RPS3, RPS9, RTN1, RUFY2, S100A12, S100A8, S100A9, S100P, SAA1, SEC22B, SEC61A1, SEC61B, SERPINA1, SIRPA, SMARCA5, SND1, SPTA1, SQOR, SRP54, STAT1, STAT3, STT3B, SURF4, SYK, TAP1, TCIRG1, TM9SF2, TMEM40, UGGT1, UGP2, VAT1

Column: mmc4.xlsx-Table_S14-Table_S14_Core_proteins_in_cluster_2_and_top_10_enriched_REACTOME_pathways_Related_to_Figure_5
Caption: levels similar to those of the HVs after discharge from the hospital (Figure 5A; **Table S13**)  Data S3. Tables S13–S17
Genes (142): ACADVL, ACTN1, ADAM10, ALOX12, ANK1, ARF4, ARF5, ARHGAP1, ARHGAP18, ATAD3A, BIN2, BTK, CALD1, CAPN1, CAVIN2, CD47, CD9, CLIC4, CLTC, CMTM5, CMTM6, COPS5, CORO1C, CPT1A, CTSA, CTSD, CTTN, CYB5R3, DBN1, DDOST, DMTN, DNM1L, DYNC1LI1, ELMO1, EMILIN1, ENDOD1, F11R, F13A1, FAH, FCER1G, FERMT3, FGA, FGG, FHL1, FLNA, GLRX3, GNAQ, GNB1, GNG5, GP1BA, GP1BB, GP5, GP9, GPD2, GSN, HADH, HMGCL, ILK, ITGA2, ITGA2B, ITGB1, ITGB3, JAM3, LIMS1, LTBP1, LY6G6F, MMRN1, MPIG6B, MPP1, MYDGF, MYH9, MYL12B, MYL9, NAP1L1, NAPA, NEXN, NNT, NRGN, NUCB1, NUCB2, PARVB, PDLIM1, PECAM1, PF4, PHGDH, PLEK, PNP, PPBP, PRDX6, PRKACB, PRKAR2B, PRKCA, PSMD6, PSTPIP2, RAB10, RAB11B, RAB14, RAB1A, RAB1B, RAB27B, RAB2A, RAB37, RAB6A, RAB6B, RAB7A, RAB8A, RAP1B, RDH11, RHEB, ROCK2, RSU1, SAR1A, SART1, SELP, SLC2A3, SNAP23, SNCA, SOD2, SPCS3, SPTBN4, STIM1, STOML2, STX11, STXBP2, SYNGR2, TBXAS1, TGFB1I1, TIMM50, TLN1, TMED10, TMED9, TOMM70, TUBB1, UBASH3B, UNC13D, USO1, VASP, VCL, VDAC3, YTHDC2, YWHAH, ZMPSTE24

Column: mmc4.xlsx-Table_S15-Table_S15_Core_proteins_in_cluster_3_and_top_10_enriched_REACTOME_pathways_Related_to_Figure_5
Caption: levels similar to those of the HVs after discharge from the hospital (Figure 5A; **Table S13**)  Data S3. Tables S13–S17
Genes (140): ACAA2, AHNAK, AIF1, AKR1A1, AKR1B1, ALDH9A1, ANP32A, ANXA2, ANXA5, ANXA6, APEX1, APOBR, APRT, ARHGDIA, ARPC5L, ATP5PD, BOLA2, CAPZA1, CAPZA2, CAST, CBX3, CD74, CDV3, CLC, CNDP2, COX5B, COX6B1, CRIP1, CSK, CTSB, CTSS, DCPS, DCTN2, DDB1, DECR1, DEK, DOK2, DYNC1H1, EEF2, EFHD2, EIF3F, EIF3I, EIF5A, ENSA, ESD, EVL, EWSR1, FNBP1, FUBP1, GET3, GLUD1, GZMA, HCLS1, HDAC1, HNRNPA2B1, HNRNPC, HNRNPF, HNRNPH3, HNRNPK, HNRNPL, HNRNPU, HNRNPUL2, HSPE1, IDH3A, IL16, ILF2, LASP1, LCP1, LMNA, LRRFIP1, LSP1, MAGOH, NDUFS7, NDUFV1, NHERF1, NIPSNAP1, NPM1, NUCLEOLIN, NUTF2, PAK2, PCBP2, PDHA1, PDHB, PEBP1, PGAM1, PGM2, PPIA, PPP1R18, PRDX2, PSIP1, PSMA6, PSMA7, PSMD5, PSME2, PUF60, PYCARD, RACK1, RBMX, RECQL, RPA2, RPA3, RPL8, RPL9, RPLP1, RPLP2, RPS12, RPSA, RUVBL2, S100A4, SAMHD1, SDHA, SEPTIN1, SEPTIN6, SEPTIN9, SERPINB9, SET, SH3BGRL, SH3GLB1, SH3KBP1, SNRPF, SNU13, SOD1, SRRM1, SRSF4, SRSF7, SUB1, SUMO2, TBCB, TES, THRAP3, TMA7, TPI1, TPR, TRIM28, UBA1, UBE2I, UBE2N, UBE2V1, XRCC5, YWHAB

Column: mmc4.xlsx-Table_S16-Table_S16_Core_proteins_in_cluster_4_Related_to_Figure_5
Caption: levels similar to those of the HVs after discharge from the hospital (Figure 5A; **Table S13**)  Data S3. Tables S13–S17
Genes (8): ALDH16A1, ATP5F1D, CALM3, DYNLL1, MT-CO2, PRKAR1A, RAD23B, YWHAQ

Column: mmc4.xlsx-Table_S17-Table_S17_Core_proteins_in_cluster_5_and_top_10_enriched_REACTOME_pathways_Related_to_Figure_5
Caption: levels similar to those of the HVs after discharge from the hospital (Figure 5A; **Table S13**)  Data S3. Tables S13–S17
Genes (77): ACAT1, ALYREF, ARHGEF1, ATIC, ATL3, CCAR2, CTSC, DDX1, DDX17, DGKA, DHX15, DHX9, DPYSL2, EEF1A1, EIF3C, EIF4A2, EIF4A3, ELAVL1, ENO1, ERC2, FBL, G3BP1, GIMAP4, H2BC13, H4C1, HMGN1, HNRNPA0, HNRNPD, HNRNPM, HNRNPR, HP1BP3, ILF3, IQGAP1, ISOC1, KCTD12, KHSRP, LGALS3, LSM2, MATR3, MBNL2, NONO, NSFL1C, PAICS, PARP1, PDS5A, PRMT1, QARS1, RAN, RASAL3, RPL12, RPL14, RPL17, RPL18, RPL24, RPL29, RPL7A, RPS13, RPS16, RPS18, RPS19, RPS2, RPS20, RPS23, RPS6, RUVBL1, SDHB, SEC23A, SEPTIN5, SERPINB8, SF3A3, SFPQ, SNRNP200, SRP14, TCEA1, TSTD1, USP14, XRCC6

Column: mmc3.xlsx-Table_S8-Unnamed_1
Caption: D0-critical patients compared with D0-non-critical patients (146 low- and 49 high-abundance proteins) (Figure 4A; **Table S8**)  Data S2. Tables S8–S11
Genes (193): ADAM10, ALDOA, ALOX5, ANP32B, ANXA1, ANXA11, ANXA3, ANXA6, ARHGAP4, ARPC4, ATAD3A, ATG3, ATIC, ATP1B3, ATP2A2, ATP5PF, BABAM1, BOLA2, BST1, C1QBP, CALR, CALU, CARD16, CBR1, CD44, CDC37, CDC42, CEP95, CFL1, CLIC1, CPNE1, CSK, CYB5R3, CYBB, CYRIB, DDT, DMTN, DNAJC8, DPP3, EIF2S2, EIF3C, EIF4G2, ENO1, FASN, FCN1, FDPS, FTL, GAPDH, GCA, GDI1, GDI2, GLOD4, GLS, GNAI2, GNB1, GPI, GYG1, HLA-C, HMGB1, HMGCL, HNRNPAB, HNRNPU, HPRT1, HSPA1B, HSPA8, ITGAM, IVD, JAM3, KARS1, KHDRBS1, KRT1, KRT9, LCN2, LCP1, LDHB, LSP1, LTA4H, LTBP1, M6PR, MAPRE2, MMP8, MPI, MSN, MX2, MYL12B, MYO1F, MYO1G, NAMPT, NCF2, NDUFB10, NDUFB8, NDUFS8, NME2, NNT, NPM1, NRGN, NUCLEOLIN, NUDT21, PACSIN2, PEBP1, PFN1, PGD, PGK1, PGLS, PGLYRP1, PGM1, PKM, PLBD1, PPBP, PPIA, PPIB, PPP1CA, PPP1R12A, PRDX3, PRDX5, PRDX6, PRF1, PRKAR2A, PRKCA, PRMT1, PSMA2, PSMA5, PSMB2, PSMD2, PTGS1, PTPA, RAB27A, RAC2, RAN, RASA3, RHOA, RHOG, RNH1, ROCK2, RPL10A, RPL18, RPL35, RPS18, RPS21, RPS5, RUFY2, S100A10, S100A6, S100A8, S100P, SCAMP2, SCP2, SERPINB9, SFPQ, SH3BGRL, SHMT2, SKAP2, SLC25A20, SLC4A1, SNRNP200, SNRPB, SNRPC, SNRPG, SPARC, SRI, SRRT, SRSF1, SRSF2, SRSF4, SSB, SSRP1, STIM1, STK39, STK4, SUB1, SUMO2, SURF4, TALDO1, TARDBP, TKT, TMED2, TMX1, TOP2B, TPI1, TRAPPC3, TUBB, TXN, UBE2I, UBE2L3, UFD1, VAMP7, VAPB, VAT1, VIM, XRCC5, XRCC6, YTHDC2, YWHAG

Column: mmc3.xlsx-Table_S9-Unnamed_1
Caption: D0-critical patients compared with D0-non-critical patients (146 low- and 49 high-abundance proteins) (Figure 4A; **Table S8**)  Data S2. Tables S8–S11
Genes (213): ACAA2, ACAT1, ACSL1, ACTN1, ADA2, ADAM10, ADSS2, AKR1B1, ALDH9A1, ALOX12, ALOX5, ALYREF, ANXA4, APRT, ARF3, ARF4, ARF5, ARF6, ARHGEF1, ATIC, ATL3, ATP2A2, ATP5F1D, ATP5IF1, ATP5PB, BLVRB, BTK, CALD1, CALM3, CALR, CAND1, CANX, CAPG, CAPN1, CAPN2, CASP1, CD247, CD9, CLINT1, CORO1A, CORO1B, CORO1C, COX5B, CPNE3, CPT2, CTSA, CTSD, CUX1, DBN1, DDT, DDX1, DDX17, DDX39A, DGKA, DLAT, DNM1L, DYNLL1, ECH1, EIF4A2, EIF4A3, EIF4H, ELAVL1, ENSA, ERC2, EVL, EZR, F13A1, FAH, FBL, FCER1G, FCN1, FN1, GALNT2, GBP1, GIMAP4, GLO1, GLOD4, GP5, GSN, GSTK1, GZMA, H2AZ2, H4C1, HDAC1, HMOX2, HNRNPD, HNRNPDL, HNRNPM, HNRNPR, HP1BP3, HSP90B1, HSPA9, ILF3, IQGAP1, IST1, ITGAL, ITGB1, ITGB3, KARS1, KCTD12, KHSRP, LMNA, LRRFIP2, LSM2, LSP1, LTBP1, LY6G6F, MATR3, MIX23, MMRN1, MPIG6B, MPP1, MTDH, MVP, MYDGF, MYH9, MYL12B, MYL6, MYO1G, NACA, NAMPT, NAP1L1, NEDD8, NEXN, NRGN, NSFL1C, P4HB, PAK2, PDIA6, PEBP1, PECAM1, PGLS, PGRMC2, PPBP, PRDX2, PRF1, PSIP1, PSMA1, PSMB4, PSMC3, PSMD6, PSME1, RAB10, RAB11B, RAB14, RAB1A, RAB1B, RAB27B, RAB32, RAB7A, RALY, RAN, RASGRP2, RBM3, RECQL, ROCK2, RPL10A, RPL24, RPL28, RPL32, RPL36, RPL7, RPL7A, RPS16, RPS21, RPS6, RSU1, SAFB, SAMHD1, SAR1A, SARNP, SCFD1, SDHA, SDHB, SEPTIN1, SEPTIN5, SEPTIN9, SF1, SH3KBP1, SLC25A1, SLC25A3, SLC25A5, SLC2A3, SNRPG, SOD2, SPARC, SPTAN1, SPTBN1, SPTBN4, SPTBN5, SRSF10, STK4, STOM, TARS1, THBS1, TIMM50, TMED10, TPM4, TSTD1, UBA52, UBE2N, UCHL3, UFM1, UNC13D, VCL, WARS1, XRCC5, XRCC6, YTHDC2, YWHAG, YWHAH, YWHAZ, ZMPSTE24

Column: mmc3.xlsx-Table_S10-Unnamed_1
Caption: D0-critical patients compared with D0-non-critical patients (146 low- and 49 high-abundance proteins) (Figure 4A; **Table S8**)  Data S2. Tables S8–S11
Genes (224): AARS1, ACTA1, ACTN1, ACTR2, ALOX12, ALOX5AP, ANK1, ARF3, ARF4, ARF5, ARHGAP1, ARHGAP25, ARHGAP6, ARHGEF1, ATP5IF1, ATP5MF, ATP6V1E1, BID, BPI, BTK, CALD1, CALM3, CAMP, CAPN2, CAPNS1, CAVIN2, CD36, CD44, CD47, CHMP4B, CLIC4, CLTA, CLU, COPE, COPS2, COPS5, CORO1A, CORO1B, COX7B, CPT2, CTSA, CTSC, CTTN, CYB5R3, DAP, DDX1, DMTN, DPYSL2, DYNLL1, ECH1, EIF4A3, EIF4G2, ELAVL1, EMILIN1, ERC2, F13A1, F5, FAF2, FBL, FCER1G, FERMT3, FHL1, FLNA, G3BP1, GALNT2, GARS1, GIMAP4, GNB1, GP1BA, GP1BB, GP5, GPD2, GSN, GSPT1, GSTK1, GSTO1, GZMH, H2BC13, HBB, HDAC1, HDGF, HMGB1, HMGCL, HNRNPA0, HNRNPA1, HNRNPD, HNRNPH1, HNRNPM, HNRNPUL2, HP1BP3, HPCAL1, HSPB1, IDH3A, ILF3, ILK, IQGAP1, ITGA2B, ITGB1, ITGB3, JAM3, KHDRBS1, KHSRP, LBR, LRRFIP2, LSM2, MAPRE2, MATR3, MMRN1, MPIG6B, MPP1, MT-CO2, MYDGF, MYL6, MYL9, MYO1G, NAP1L1, NAP1L4, NAPA, NARS1, NDUFA12, NHP2, NNT, NONO, NOP56, NRGN, NUCB2, NUP93, PARVB, PCNA, PDE5A, PDLIM1, PECAM1, PGRMC2, PLCH1, PLRG1, PNP, PPP1R12A, PPP2CB, PRCP, PRDX6, PRKCA, PRPF19, PSMB8, PSTPIP2, PTPRC, RAB11B, RAB14, RAB1A, RAB1B, RAB27B, RAB2A, RAB6B, RAB7A, RAD23B, RAN, RAP1B, RAP1GDS1, RBM25, RBM8A, RDH11, ROCK1, RPA1, RPL14, RPL22, RPS13, RPS2, RPS23, RSU1, RUVBL1, SAFB, SAMHD1, SAR1A, SARNP, SART1, SCAMP2, SEPTIN5, SH3KBP1, SKAP2, SLC25A1, SLC25A20, SLC25A5, SLC2A3, SLC4A1, SNAP23, SNRNP200, SOD2, SPCS3, SPTB, SPTBN4, SRC, SRSF2, STIM1, STK39, STOM, STOML2, STX11, STXBP2, TBXAS1, TIMM50, TMED9, TMSB4X, TMX1, TOP1, TPM1, TPM3, TPM4, TTLL7, TUBB1, UBA52, UQCRB, USO1, USP14, VCL, VDAC3, VIM, VPS35, VWF, WASF2, XPNPEP1, XRCC6, YTHDC2, YWHAE, YWHAG, YWHAH

Column: mmc3.xlsx-Table_S11-Unnamed_1
Caption: D0-critical patients compared with D0-non-critical patients (146 low- and 49 high-abundance proteins) (Figure 4A; **Table S8**)  Data S2. Tables S8–S11
Genes (6): MYO1G, NRGN, RAN, XRCC6, YTHDC2, YWHAG
